Gene lists read by software from the paper's tables and supplementary files (Rummagene). Names were converted to human gene symbols, whatever the organism studied; row order is not kept.

Genes (30): ABCB1, ABCB11, ABCC2, ABCG2, ABCG5, ABCG8, AHRR, CYP1A1, CYP1A2, CYP1B1, CYP2A6, CYP2B6, CYP2C18, CYP2C19, CYP2C8, CYP2C9, CYP2D6, CYP2E1, CYP3A4, CYP3A5, CYP3A7, CYP4F2, DPYD, GSTM1, GSTP1, GSTT1, HMGCR, INSIG1, INSIG2, NAT1
Column: fgene-02-00039.nxml--ADME_Gen
Caption: miRNA expression in pooled human liver samples. The ADME genes are listed in Table **1**  Illustration of predicted miRNA binding sites with and without specific filter optionsNAT2NME1NME2NR1H3NR1I2NR1I3NR3C1PON3PORPPARaRXRaSLC15A2SLC22A1SLC22A2SLC22A3SLC22A6SLC2A2SLC47A1SLCO1B1SLCO1B3SLCO2B1SREBF2SULT1A1TPMTUGT1A1UGT1A3UGT1A5UGT2B15UGT2B17UGT2B7VDR

Genes (29): NAT2, NME1, NME2, NR1H3, NR1I2, NR1I3, NR3C1, PON3, POR, SLC15A2, SLC22A1, SLC22A2, SLC22A3, SLC22A6, SLC2A2, SLC47A1, SLCO1B1, SLCO1B3, SLCO2B1, SREBF2, SULT1A1, TPMT, UGT1A1, UGT1A3, UGT1A5, UGT2B15, UGT2B17, UGT2B7, VDR
Column: fgene-02-00039.nxml--ADME_Gen_1

Paper: PMC3268593
